Paper: PMC10160086
Gene lists read by software from the paper's tables and supplementary files (Rummagene). Names were converted to human gene symbols, whatever the organism studied; row order is not kept.

Column: 41598_2023_33367_MOESM3_ESM.xlsx-iW_Mod_I_TRRUST-Genes
Caption: Supplementary Information 3
Genes (8): ACACB, CPT1B, PDHX, PDK4, PPARA, PPP1R3B, SLC2A4, UCP3

Column: 41598_2023_33367_MOESM3_ESM.xlsx-iW_Mod_II_TRRUST-Genes
Caption: Supplementary Information 3
Genes (9): C1QB, CCL2, CCL7, CCR2, DES, FCER1G, FCGR1A, MMP3, TYROBP

Column: 41598_2023_33367_MOESM3_ESM.xlsx-iW_Mod_III_TRRUST-Genes
Caption: Supplementary Information 3
Genes (8): COL1A1, COL1A2, COL5A1, COL5A2, HAS2, IGFBP3, MMP2, POSTN
